Source: Rummagene, which extracts columns of genes from supplementary tables. Genes are given as human symbols even where the study used another organism, and not in the table's order.

Genes (96): PPP1R1B, RXRG, FOXG1, SLC17A7, MPPED1, CPNE7, BCL11B, SIX3, DLG4, POU3F2, RASGRF2, KCNC3, SLC32A1, OLIG2, GRIN2A, CHRNA3, AKR1C3, SYT2, GRIA1, SCN4B, CDH24, DBH, GRIA2, SYT6, EBF3, RORB, HNF1A, FEZF2, CHRNA7, CNR1, GRIN2B, NEUROD6, SOX2, HOXB3, KCNC1, CYP26A1, TPH1, ADAMTS3, TENM2, MFGE8, POU5F1, CBLN1, NANOG, GABRB1, NEFL, GRIA4, OPRK1, TUBB3, ACTB, SYN1, MAP2, CARTPT, NR2F2, GRIN1, RSPO3, SLC17A6, NR2F1, PDYN, SYNDIG1L, CACNA1E, PAX6, CUX1, PDE1A, MBP, SATB2, HTR2C, ANK2, MIOX, EOMES, TCF7L2, NES, NCAM1, TTR, VAT1L, GPHN, TBR1, NTNG2, CBLN2, GAD2, MKI67, RXFP1, ANXA1, CCK, HOXB2, GAD1, GABRA5, KCNK2, PRSS12, NDNF, GFAP, MET, GABRA2, B3GALT2, SV2C, GRIA3, GAPDH
Column: supp_ddv637_ddv637supp_tables.docx-2-Target
Caption: Supplementary Data

Paper: PMC4754051
